Paper: PMC8789774
Gene lists read by software from the paper's tables and supplementary files (Rummagene). Names were converted to human gene symbols, whatever the organism studied; row order is not kept.

Column: 41598_2022_5230_MOESM4_ESM.xlsx-Hsa-STRING_PreferredName
Caption: evidence for the interaction. Blastp hits and STRING annotations are provided in Supplementary Data **S3**  Supplementary Information
Genes (52): A2M, ABCG2, ADAP1, ADGRG4, ADGRL2, ADRA1A, AGAP3, BCAR1, CACHD1, CACNA2D3, CHST15, CPNE9, DGKQ, DNAJB4, DVL3, FAM78B, FBXO11, FGD2, GALNT10, GPR173, GRK2, HIF3A, HS2ST1, HUNK, ITGB5, ITPKA, KCTD20, KCTD21, LARP6, LIMD2, LRRC58, MAP3K9, MAPK3, NEUROD1, NIT2, PCSK9, PDE7A, PRG4, RAP1GAP, RFX3, SLC25A3, SOX12, SOX14, SOX2, TCF7, TCF7L2, TRIO, TULP4, USP31, UXT, VNN1, ZFYVE28
